Paper: PMC12345190
Gene lists read by software from the paper's tables and supplementary files (Rummagene). Names were converted to human gene symbols, whatever the organism studied; row order is not kept.

Column: mbio.01375-25-s0002.xlsx-Hub_genes_and_Hub_lncRNAs-gene_id; mbio.01375-25-s0002.xlsx-Hub_genes_and_Hub_lncRNAs-gene_name
Genes (15): CMPK2 IFI16 IFI6 IFIT3 IFITM1 MLKL OAS1 PARP9 RIGI RSAD2 SAMD9L SP110 TMEM140 TNFSF10 ZNFX1

Column: mbio.01375-25-s0004.xlsx-antibodies-Antibodies
Genes (13): AGO2 DOCK4 GAPDH IRF1 IRF2 IRF3 IRF5 IRF7 IRF8 IRF9 STAT1 STAT2 STAT3
